Paper: PMC8416027
Gene lists read by software from the paper's tables and supplementary files (Rummagene). Names were converted to human gene symbols, whatever the organism studied; row order is not kept.

Column: elife-62592-supp1.docx-0-Target_name
Caption: explants is presented relative to GAPDH, PPIA and TUBAIB. Primer sequences are provided in **Supplementary file 1**  Primers used for quantitative reverse transcription PCR (qRT-PCR)
Genes (7): AR, FKBP5, GAPDH, GUSB, PGD, TMPRSS2, TUBA1B

Column: elife-62592-fig1-data1.xlsx-Enz_vs_DMSO-Symbol
Caption: were also similarly dysregulated by siAR (compared to a control siRNA [siCon]) (Figure 1B, **Figure 1—source data 1**)  Differentially-expressed genes in LNCaP prostate cancer cells treated with siAR or Enz
Genes (474): AADAT, ABCA1, ABCC4, ABCC5, ABCG1, ABCG2, ABHD18, ABHD2, ABTB2, ACAT2, ACE2, ACKR3, ACP3, ACSL3, ACTR3, ADAM7, ADGRV1, ADPGK, ADPRM, ADRB2, AFF3, AGO4, AJUBA, ALDH1A3, AMIGO2, AMOTL1, ANKH, ANKRD16, ANKS1B, ANTXR1, APOL3, ARG2, ARHGAP29, ARHGEF2, ARHGEF26, ARHGEF37, ARL2BP, ASAP2, ASRGL1, ATP11A, ATP1B1, ATP2B1, ATP8A1, ATXN1, AZGP1, BAMBI, BAZ2B, BBS4, BCCIP, BCHE, BICD2, BMF, BMPR1B, BTD, BTG1, BTN2A2, C1QTNF3, C1QTNF6, CA12, CALU, CAMK2N1, CAMKK2, CASTOR2, CBLN2, CCDC80, CCDC83, CCNG2, CD24, CDC42EP3, CDH26, CDH3, CDK8, CEBPD, CENPN, CHRNA2, CLGN, CLSTN3, CLU, CMC2, CNGB3, COBL, COL5A2, COLEC12, CREBRF, CRLS1, CROT, CRTC3, CRYM, CSMD1, CYP11A1, CYP2U1, CYTH1, DAPK2, DBI, DDC, DEFB132, DEGS1, DENND1B, DENND2B, DGKH, DHCR24, DHRS7, DPY19L1, DPYSL2, DTNB, DUSP16, DUSP4, DUSP5, EFCAB12, EFHC2, EFNA5, EGLN1, EGLN3, ELL2, ELOVL5, ELOVL7, ELP2, ELP5, ENC1, ENDOD1, EPDR1, ERBIN, EXPH5, EXTL2, F2RL1, F5, FAM174B, FAM184B, FBXL7, FDFT1, FECH, FGF13, FIGNL1, FKBP5, FMNL3, FOXN3, FSD1L, FYRD1, GABBR1, GALNT10, GALNT18, GASK1B, GCG, GCNT1, GLI3, GLIPR2, GLMP, GLRX2, GLUD1, GNB4, GNMT, GOLGA6L10, GOLGA6L4, GOLGA6L9, GPD1L, GPR158, GPR63, GRAMD1C, GRB10, GREB1, GRHL1, GRIK1, HACL1, HBEGF, HEBP2, HECTD2, HERC3, HMGCR, HMGCS2, HOMER2, HOXC13, HOXC9, HPGD, HSP90B1, HSPA5, IDI1, IFT57, IGF1R, IGSF3, IL1RN, IL36RN, IL4R, INPP5J, INSIG2, IQGAP2, IRF1, IRF6, IRS2, ITPR1, JAKMIP1, KALRN, KCNMA1, KCNN2, KCNS3, KCNU1, KCTD1, KDM3A, KDM6A, KIF22, KLHL24, KLK15, KLK2, KLK3, KLK4, KMT2C, KRT19, LAMA1, LASP1, LCP1, LEF1, LGALS8, LPAR3, LPCAT3, LRATD1, LRRC31, LRRN1, LUZP2, LYAR, MAF, MAFB, MAK, MALT1, MAN1A1, MANBA, MANEA, MANF, MAOA, MAPRE2, MARVELD2, MAST4, MBOAT2, MCCC2, MCTP1, MEX3A, MFSD6, MID1, MMP16, MPC2, MPHOSPH9, MRPL32, MTMR9, MYB, MYLK, MYNN, MYO1B, MYRIP, MYT1, NAAA, NADK2, NAIP, NANS, NAPEPLD, NATD1, NCOA3, NCOA7, NDFIP2, NDRG1, NEDD9, NFKBIA, NIPAL1, NIPSNAP3A, NIPSNAP3B, NKX3-1, NPC1, NR2F1, NT5DC3, NTNG1, NUCB2, NUDT15, NVL, NWD1, NXPE3, OCLN, OGFRL1, OPRK1, ORC5, OTULIN, OTULINL, P4HA2, PAK1IP1, PAK2, PAN3, PARP8, PBX1, PCDH11Y, PCED1B, PCNX2, PCYT2, PDE9A, PDIA4, PDIA5, PDIA6, PDP1, PDZD2, PER1, PEX10, PGM2L1, PHC1, PHF12, PIGH, PIK3AP1, PIK3R3, PITHD1, PKP4, PLA1A, PLA2G2A, PLD1, PLEKHB2, PLK2, PLPP1, PLPP5, PLXDC2, PMEPA1, PNKD, PNMA1, POLR1F, POP1, POU5F1, PPFIBP1, PPFIBP2, PPP1R14C, PRAG1, PRIM2, PRKCA, PRKD1, PRPS1, PRR15L, PRSS23, PRXL2C, PSMD8, PTPRB, QSOX1, RAB27A, RAB32, RAB3B, RAB4A, RALB, RALGPS1, RAMAC, RASSF3, RASSF5, RBM24, RCAN3, RDH10, REPS2, RERE, RFX3, RHOU, RNF207, RNF41, RNF43, RTN4RL1, SARAF, SAT1, SCNN1G, SDC4, SEC11C, SELENBP1, SELENOP, SEMA6A, SERINC3, SESN1, SESN3, SESTD1, SETD9, SGPL1, SI, SIPA1L2, SLBP, SLC12A2, SLC16A6, SLC19A2, SLC20A2, SLC25A19, SLC25A33, SLC25A37, SLC2A12, SLC39A6, SLC41A2, SLC44A1, SLC45A3, SLC6A16, SLC7A5, SLC9A7, SLFN5, SLITRK3, SMCO4, SMPD4, SORBS1, SORD, SOX4, SOX9, SPCS3, SPOCK1, SPRYD7, SPTAN1, SPTLC3, SRCIN1, SRGAP3, SSBP2, ST3GAL1, ST6GALNAC1, ST8SIA4, STARD3NL, STC1, STK39, STRADA, STRBP, STXBP5L, SUSD6, SYTL2, TAPT1, TBC1D1, TBXAS1, TEAD2, TEX2, TFAP2A, TFPI, THBS1, TIMP2, TLCD4, TLE1, TLL1, TMCC3, TMEFF2, TMEM109, TMEM140, TMEM144, TMEM164, TMEM38B, TMEM79, TMPRSS2, TMTC2, TNFAIP8, TNFRSF19, TNFSF15, TOX3, TP53INP1, TRAF3IP2, TRIM13, TRIM36, TRIM45, TRIM49D1, TRIM49D2, TRPM8, TRPS1, TSHZ3, TSPAN3, TTC5, TULP4, UAP1, UGT2B15, USP43, VWA2, WDFY3, WNK3, WNT5A, WNT7B, WWC1, WWP2, YAP1, YPEL1, ZBED3, ZBTB10, ZBTB16, ZBTB43, ZC3H12A, ZC3H6, ZFP36L1, ZFP36L2, ZNF385B, ZNF697, ZSCAN30, ZWINT

Column: elife-62592-fig1-data1.xlsx-Enz_vs_DMSO-Ensembl_Gene_ID
Genes (481): AADAT, ABCA1, ABCC4, ABCC5, ABCG1, ABCG2, ABHD18, ABHD2, ABTB2, ACAT2, ACE2, ACKR3, ACP3, ACSL3, ACTR3, ADAM7, ADGRV1, ADPGK, ADPRM, ADRB2, AFF3, AGO4, AJUBA, ALDH1A3, AMIGO2, AMOTL1, ANKH, ANKRD16, ANKS1B, ANTXR1, APOL3, ARG2, ARHGAP29, ARHGEF2, ARHGEF26, ARHGEF37, ARL2BP, ASAP2, ASRGL1, ATP11A, ATP1B1, ATP2B1, ATP8A1, ATXN1, AZGP1, BAMBI, BAZ2B, BBS4, BCCIP, BCHE, BICD2, BMF, BMPR1B, BTD, BTG1, BTN2A2, C1QTNF3, C1QTNF6, C1orf116, C1orf21, CA12, CALU, CAMK2N1, CAMKK2, CASTOR2, CBLN2, CCDC80, CCDC83, CCNG2, CD24, CDC42EP3, CDH26, CDH3, CDK8, CEBPD, CENPN, CHRNA2, CLGN, CLSTN3, CLU, CMC2, CNGB3, COBL, COL5A2, COLEC12, CREBRF, CRLS1, CROT, CRTC3, CRYM, CSMD1, CYP11A1, CYP2U1, CYTH1, DAPK2, DBI, DDC, DEFB132, DEGS1, DENND1B, DENND2B, DGKH, DHCR24, DHRS7, DIPK2A, DPY19L1, DPYSL2, DTNB, DUSP16, DUSP4, DUSP5, EFCAB12, EFHC2, EFNA5, EGLN1, EGLN3, ELL2, ELOVL5, ELOVL7, ELP2, ELP5, ENC1, ENDOD1, EPDR1, ERBIN, EXPH5, EXTL2, F2RL1, F5, FAM174B, FAM184B, FBXL7, FDFT1, FECH, FGF13, FIGNL1, FKBP5, FMNL3, FOXN3, FSD1L, FYRD1, GABBR1, GALNT10, GALNT18, GASK1B, GCG, GCNT1, GLI3, GLIPR2, GLMP, GLRX2, GLUD1, GNB4, GNMT, GOLGA6L10, GOLGA6L4, GOLGA6L9, GPD1L, GPR158, GPR63, GRAMD1C, GRB10, GREB1, GRHL1, GRIK1, HACL1, HBEGF, HEBP2, HECTD2, HERC3, HMGCR, HMGCS2, HOMER2, HOXC13, HOXC9, HPGD, HSP90B1, HSPA5, IDI1, IFT57, IGF1R, IGSF3, IL1RN, IL36RN, IL4R, INPP5J, INSIG2, IQGAP2, IRF1, IRF6, IRS2, ITPR1, JAKMIP1, KALRN, KCNMA1, KCNN2, KCNS3, KCNU1, KCTD1, KDM3A, KDM6A, KIF22, KLHL24, KLK15, KLK2, KLK3, KLK4, KMT2C, KRT19, LAMA1, LASP1, LCP1, LEF1, LGALS8, LPAR3, LPCAT3, LRATD1, LRRC31, LRRN1, LUZP2, LYAR, MACIR, MAF, MAFB, MAK, MALT1, MAN1A1, MANBA, MANEA, MANF, MAOA, MAPRE2, MARVELD2, MAST4, MBOAT2, MCCC2, MCTP1, MEX3A, MFSD6, MID1, MMP16, MPC2, MPHOSPH9, MRPL32, MTMR9, MTRFR, MYB, MYLK, MYNN, MYO1B, MYRIP, MYT1, NAAA, NADK2, NAIP, NANS, NAPEPLD, NATD1, NCOA3, NCOA7, NDFIP2, NDRG1, NEDD9, NFKBIA, NIPAL1, NIPSNAP3A, NIPSNAP3B, NKX3-1, NPC1, NR2F1, NT5DC3, NTNG1, NUCB2, NUDT15, NVL, NWD1, NXPE3, OCLN, OGFRL1, OPRK1, ORC5, OTULIN, OTULINL, P4HA2, PAK1IP1, PAK2, PAN3, PARP8, PBX1, PCDH11Y, PCED1B, PCNX2, PCYT2, PDE9A, PDIA4, PDIA5, PDIA6, PDP1, PDZD2, PER1, PEX10, PGM2L1, PHC1, PHF12, PIGH, PIK3AP1, PIK3R3, PITHD1, PKP4, PLA1A, PLA2G2A, PLD1, PLEKHB2, PLK2, PLPP1, PLPP5, PLXDC2, PMEPA1, PNKD, PNMA1, POLR1F, POP1, POU5F1, PPFIBP1, PPFIBP2, PPP1R14C, PRAG1, PRIM2, PRKCA, PRKD1, PRPS1, PRR15L, PRSS23, PRXL2C, PSMD8, PTPRB, QSOX1, RAB27A, RAB32, RAB3B, RAB4A, RALB, RALGPS1, RAMAC, RASSF3, RASSF5, RBM24, RCAN3, RDH10, REPS2, RERE, RFX3, RHOU, RNF207, RNF41, RNF43, RTN4RL1, SARAF, SAT1, SCNN1G, SDC4, SEC11C, SELENBP1, SELENOP, SEMA6A, SERINC3, SESN1, SESN3, SESTD1, SETD9, SGPL1, SI, SIPA1L2, SLBP, SLC12A2, SLC16A6, SLC19A2, SLC20A2, SLC25A19, SLC25A33, SLC25A37, SLC2A12, SLC39A6, SLC41A2, SLC44A1, SLC45A3, SLC6A16, SLC7A5, SLC9A7, SLFN5, SLITRK3, SMCO4, SMPD4, SORBS1, SORD, SOX4, SOX9, SPCS3, SPOCK1, SPRING1, SPRYD7, SPTAN1, SPTLC3, SRCIN1, SRGAP3, SSBP2, ST3GAL1, ST6GALNAC1, ST8SIA4, STARD3NL, STC1, STK39, STRADA, STRBP, STXBP5L, STYXL2, SUSD6, SYTL2, TAPT1, TBC1D1, TBXAS1, TEAD2, TEX2, TFAP2A, TFPI, THBS1, TIMP2, TLCD4, TLE1, TLL1, TMCC3, TMEFF2, TMEM109, TMEM140, TMEM144, TMEM164, TMEM38B, TMEM79, TMPRSS2, TMTC2, TNFAIP8, TNFRSF19, TNFSF15, TOX3, TP53INP1, TRAF3IP2, TRIM13, TRIM36, TRIM45, TRIM49D1, TRIM49D2, TRPM8, TRPS1, TSHZ3, TSPAN3, TTC5, TULP4, UAP1, UGT2B15, USP43, VWA2, WDFY3, WNK3, WNT5A, WNT7B, WWC1, WWP2, YAP1, YPEL1, ZBED3, ZBTB10, ZBTB16, ZBTB43, ZC3H12A, ZC3H6, ZFP36L1, ZFP36L2, ZNF385B, ZNF697, ZSCAN30, ZWINT

Column: elife-62592-fig1-data1.xlsx-siAR_vs_Enz-Symbol
Genes (524): ABCG1, ACBD3, ACKR3, ACO2, ACVR2B, ADA2, ADAM23, ADGRB2, ADIPOR1, ADRA2A, ADSS1, AGO4, AGPS, AGR2, AIDA, AKAP13, AKAP8, AKIRIN2, AKTIP, ALCAM, ALDH9A1, ALYREF, ANO10, AOC2, AOC3, APH1A, APOL3, AR, ARG2, ARHGAP28, ARHGEF25, ARHGEF26, ARHGEF3, ARID1A, ARL4C, ARNT, ASS1, ATF2, ATF3, ATG14, ATP1B1, ATPAF1, B4GAT1, BAZ2B, BCL6, BET1, BIRC2, BLTP2, BLZF1, BRD3OS, BTG1, BTN3A1, BTN3A2, BTN3A3, CACNA2D2, CAMLG, CAPNS1, CARS2, CASP4, CBX6, CCDC125, CCDC28A, CCDC7, CCDC74A, CCNA2, CD164, CD24, CD59, CDC27, CDH24, CDKL5, CDKN1A, CEMIP2, CENPA, CEP290, CERS1, CERS4, CFAP69, CHIC1, CHMP5, CHPF, CIPC, CITED2, CLCN3, CLEC7A, CLIC4, CLIP2, COL5A2, COL6A2, COLEC12, COQ2, CORO1C, CORO2A, COX11, COX15, CPNE2, CREBRF, CRKL, CRYM, CSPG5, CTNNA1, CTSH, CYB5R4, CYP2U1, CYRIA, DAPK2, DBT, DCBLD2, DCP1A, DCUN1D3, DDC, DDHD2, DDX3Y, DDX41, DENND1B, DENND2B, DENND6A, DEUP1, DHFR2, DHX40, DIO1, DNAJC24, DNMT1, DOCK9, DR1, DSC2, DSG2, DUSP5, DXO, EFL1, EHBP1L1, EHD3, EIF3F, EIF4E2, EIF4E3, ELAPOR1, ELF4, EMP2, ENO2, EPHB2, EPN2, ERCC6, ERH, ERLIN1, ERMP1, ESRP2, EVI5, F2R, FAF2, FAM199X, FAM216A, FANCC, FAS, FBXO2, FBXO38, FBXW2, FGD1, FGFR1, FGFRL1, FHOD3, FLVCR1, FOSB, FOXO3, FSD1L, FTSJ1, FYRD1, GABRB3, GALNT18, GCNT1, GDF11, GDPD5, GFM1, GHR, GLCE, GLI3, GLO1, GLS, GLUL, GNAI1, GNB1, GNG4, GOSR1, GPC3, GPD2, GPER1, GPR75, GRB10, GRHL1, GRIK1, GRIN2C, GSTCD, GSTO2, H4C5, HADH, HECA, HERC3, HEXA, HLF, HMGCS1, HMMR, HNRNPD, HOOK1, HS6ST1, HTRA2, IAH1, ICMT, IDI1, IFNGR2, IL10RB, IL17RD, IL6ST, INIP, INPP4B, INPP5A, IPO11, IQGAP2, IQSEC1, ITPR3, ITPRID2, JAKMIP1, JOSD1, KANSL3, KAT5, KCNMA1, KCNU1, KCTD20, KDM1A, KEAP1, KIAA0040, KIF3B, KIF5C, KLHDC10, KLHL28, KLK3, LAMA3, LAMP2, LAMTOR3, LAPTM4B, LDAF1, LGI2, LIN37, LIN7A, LMAN1, LMBRD1, LNPEP, LPCAT1, LRATD2, LRRC20, LRRC8E, LSM14A, LYSMD3, MAGEE1, MALL, MAP2, MAP3K5, MAPK3, MAPK6, MAPK8, MAPRE1, MBNL2, MBP, MCM10, MED28, MED29, MEIS1, METRNL, METTL16, MFAP3, MFN2, MFSD6, MICAL2, MMD, MOAP1, MPP2, MPZL3, MRAS, MRPL50, MRPS6, MT1F, MTHFD2, MTMR9, MTURN, MYB, MYCBP2, MYO1B, NAALADL2, NAV3, NCKAP1, NDFIP2, NDN, NDRG1, NDRG2, NDUFAF4, NEFL, NEK7, NEXMIF, NIPA1, NIPSNAP2, NOL9, NOX5, NPC1, NPPC, NPTXR, NREP, NT5DC2, NUDT15, NUP50, OPRK1, OTULINL, PACRG, PACS2, PAM, PARD6G, PARP9, PASK, PCNX2, PDCD6, PDE12, PDE4A, PGD, PGRMC2, PHIP, PIAS2, PIGZ, PINK1, PLA2G2A, PLAAT3, PLCD3, PLEKHB1, PLPP1, PLPP2, PLXDC2, PMEPA1, PMS2, PNMA6A, POLD3, POLR3E, PPAT, PPP1R18, PRC1, PRKAA1, PRKAR1B, PROS1, PRPF3, PRRC1, PRRC2C, PRSS23, PTBP3, PTGFRN, PTPN14, PTPN9, PWP2, PXYLP1, QKI, RAB14, RAB15, RAB27A, RALB, RALGAPA1, RAPGEF2, RASSF4, RBBP7, RBM15B, RBM24, RBP7, RCAN3, RDH10, RFLNB, RGS14, RIMS4, RING1, RMDN3, RNF144A, RNPS1, RPS6KA2, RPS6KA3, RSPRY1, RTF1, RUMY2, S1PR2, S1PR3, SAMD4B, SAR1B, SBNO1, SCAMP1, SCD5, SDHC, SEPTIN3, SEPTIN5, SERF1B, SERPINE2, SESN1, SFT2D3, SGPL1, SGTA, SH2D4A, SH3GLB1, SHCBP1, SIKE1, SIPA1L2, SLC16A14, SLC19A2, SLC22A10, SLC25A36, SLC35E1, SLC39A6, SLC41A1, SLC7A11, SLC7A2, SMAD9, SMARCD3, SMIM3, SMIM7, SNAP23, SNN, SNU13, SORD, SPHK1, SPIN1, SPON2, SPOPL, SPTLC1, SS18, SS18L1, SSH2, STEAP3, STK39, STX2, SUCLG1, SURF1, SYS1, TACC2, TAF9B, TAOK3, TAS2R14, TBC1D7, TDP1, TENT4A, TENT5C, TGFBR1, THG1L, THRB, THUMPD1, TK2, TLE1, TLN1, TLR3, TMEFF2, TMEM138, TMEM158, TMEM184B, TMEM229B, TMEM230, TMEM41A, TMEM41B, TMEM50B, TMEM59, TMEM65, TMPO, TMPRSS11E, TMTC3, TMX3, TNFSF15, TNRC6A, TOMM34, TOP1MT, TP53, TP53TG3, TP73, TPK1, TPM4, TRDMT1, TRIM14, TRIM4, TRIM5, TSLIG3A, TSPY4, TSPY8, TTC21B, TTC23L, TTC28, TTF2, TWF1, UBE2E2, UBE2E3, UBE2G2, UBE2W, UBN2, UCK1, UGT2B17, ULK3, USP1, USP43, VCX3B, VEGFB, VGLL4, VPS37A, WHAMM, XIAP, XPR1, XRN1, YES1, YPEL5, YWHAH, ZBED4, ZBTB43, ZBTB5, ZCCHC3, ZCCHC9, ZDHHC20, ZFAND6, ZFYVE9, ZMYND10, ZNF25, ZNF263, ZNF322, ZNF551, ZNF552, ZNF587B, ZNF618, ZNF624, ZNF680, ZNF75D, ZYX

Column: elife-62592-fig1-data1.xlsx-siAR_vs_Enz-Ensembl_Gene_ID
Genes (527): ABCG1, ACBD3, ACKR3, ACO2, ACVR2B, ADA2, ADAM23, ADGRB2, ADIPOR1, ADRA2A, ADSS1, AGO4, AGPS, AGR2, AIDA, AKAP13, AKAP8, AKIRIN2, AKTIP, ALCAM, ALDH9A1, ALYREF, ANO10, AOC2, AOC3, APH1A, APOL3, AR, ARG2, ARHGAP28, ARHGEF25, ARHGEF26, ARHGEF3, ARID1A, ARL4C, ARNT, ASS1, ATF2, ATF3, ATG14, ATP1B1, ATPAF1, B4GAT1, BAZ2B, BCL6, BET1, BIRC2, BLTP2, BLZF1, BRD3OS, BTG1, BTN3A1, BTN3A2, BTN3A3, C5orf22, C9orf152, CACNA2D2, CAMLG, CAPNS1, CARS2, CASP4, CBX6, CCDC125, CCDC28A, CCDC7, CCDC74A, CCNA2, CD164, CD24, CD59, CDC27, CDH24, CDKL5, CDKN1A, CEMIP2, CENPA, CEP290, CERS1, CERS4, CFAP69, CHIC1, CHMP5, CHPF, CIPC, CITED2, CLCN3, CLEC7A, CLIC4, CLIP2, COL5A2, COL6A2, COLEC12, COQ2, CORO1C, CORO2A, COX11, COX15, CPNE2, CREBRF, CRKL, CRYM, CSPG5, CTNNA1, CTSH, CYB5R4, CYP2U1, CYRIA, DAPK2, DBT, DCBLD2, DCP1A, DCUN1D3, DDC, DDHD2, DDX3Y, DDX41, DENND1B, DENND2B, DENND6A, DEUP1, DHFR2, DHX40, DIO1, DNAAF8, DNAJC24, DNMT1, DOCK9, DR1, DSC2, DSG2, DUSP5, DXO, EFL1, EHBP1L1, EHD3, EIF3F, EIF4E2, EIF4E3, ELAPOR1, ELF4, EMP2, ENO2, EPHB2, EPN2, ERCC6, ERH, ERLIN1, ERMP1, ESRP2, EVI5, F2R, FAF2, FAM199X, FAM216A, FANCC, FAS, FBXO2, FBXO38, FBXW2, FGD1, FGFR1, FGFRL1, FHOD3, FLVCR1, FOSB, FOXO3, FSD1L, FTSJ1, FYRD1, GABRB3, GALNT18, GCNT1, GDF11, GDPD5, GFM1, GHR, GLCE, GLI3, GLO1, GLS, GLUL, GNAI1, GNB1, GNG4, GOSR1, GPC3, GPD2, GPER1, GPR75, GRB10, GRHL1, GRIK1, GRIN2C, GSTCD, GSTO2, H4C5, HADH, HECA, HERC3, HEXA, HLF, HMGCS1, HMMR, HNRNPD, HOOK1, HS6ST1, HTRA2, IAH1, ICMT, IDI1, IFNGR2, IL10RB, IL17RD, IL6ST, ILRUN, INIP, INPP4B, INPP5A, IPO11, IQGAP2, IQSEC1, ITPR3, ITPRID2, JAKMIP1, JOSD1, KANSL3, KAT5, KCNMA1, KCNU1, KCTD20, KDM1A, KEAP1, KIAA0040, KIF3B, KIF5C, KLHDC10, KLHL28, KLK3, LAMA3, LAMP2, LAMTOR3, LAPTM4B, LDAF1, LGI2, LIN37, LIN7A, LMAN1, LMBRD1, LNPEP, LPCAT1, LRATD2, LRRC20, LRRC8E, LSM14A, LYSMD3, MAGEE1, MALL, MAP2, MAP3K5, MAPK3, MAPK6, MAPK8, MAPRE1, MBNL2, MBP, MCM10, MED28, MED29, MEIS1, METRNL, METTL16, MFAP3, MFN2, MFSD6, MICAL2, MMD, MOAP1, MPP2, MPZL3, MRAS, MRPL50, MRPS6, MT1F, MTHFD2, MTMR9, MTNAP1, MTRFR, MTURN, MYB, MYCBP2, MYO1B, NAALADL2, NAV3, NCKAP1, NDFIP2, NDN, NDRG1, NDRG2, NDUFAF4, NEFL, NEK7, NEXMIF, NIPA1, NIPSNAP2, NOL9, NPC1, NPPC, NPTXR, NREP, NT5DC2, NUDT15, NUP50, OPRK1, OTULINL, PACRG, PACS2, PAM, PARD6G, PARP9, PASK, PCNX2, PDCD6, PDE12, PDE4A, PGD, PGRMC2, PHIP, PIAS2, PIGZ, PINK1, PLA2G2A, PLAAT3, PLCD3, PLEKHB1, PLPP1, PLPP2, PLXDC2, PMEPA1, PNMA6A, POLD3, POLR3E, PPAT, PPP1R18, PRC1, PRKAA1, PRKAR1B, PROS1, PRPF3, PRRC1, PRRC2C, PRSS23, PTBP3, PTGFRN, PTPN14, PTPN9, PWP2, PXYLP1, QKI, RAB14, RAB15, RAB27A, RALB, RALGAPA1, RAPGEF2, RASSF4, RBBP7, RBM15B, RBM24, RBP7, RCAN3, RDH10, RFLNB, RGS14, RIMS4, RING1, RMC1, RMDN3, RNF144A, RNPS1, RPS6KA2, RPS6KA3, RSPRY1, RTF1, RUMY2, S1PR2, S1PR3, SAMD4B, SAR1B, SBNO1, SCAMP1, SCD5, SDHC, SEPTIN3, SEPTIN5, SERF1B, SERPINE2, SESN1, SFT2D3, SGPL1, SGTA, SH2D4A, SH3GLB1, SHCBP1, SIKE1, SIPA1L2, SLC16A14, SLC19A2, SLC22A10, SLC25A36, SLC35E1, SLC39A6, SLC41A1, SLC7A11, SLC7A2, SMAD9, SMARCD3, SMIM3, SMIM7, SNAP23, SNN, SNU13, SORD, SPHK1, SPIN1, SPON2, SPOPL, SPTLC1, SS18, SS18L1, SSH2, STEAP3, STK39, STX2, SUCLG1, SURF1, SYS1, TACC2, TAF9B, TAOK3, TDP1, TENT4A, TENT5C, TGFBR1, THG1L, THRB, THUMPD1, TK2, TLE1, TLN1, TLR3, TMEFF2, TMEM138, TMEM158, TMEM184B, TMEM229B, TMEM230, TMEM41A, TMEM41B, TMEM50B, TMEM59, TMEM65, TMPO, TMPRSS11E, TMTC3, TMX3, TNFSF15, TNRC6A, TOMM34, TOP1MT, TP53, TP53TG3, TP73, TPK1, TPM4, TRDMT1, TRIM14, TRIM4, TRIM5, TSLIG3A, TSPY4, TSPY8, TTC21B, TTC23L, TTC28, TTF2, TWF1, UBE2E2, UBE2E3, UBE2G2, UBE2W, UBN2, UCK1, UGT2B17, ULK3, USP1, USP43, VCX3B, VEGFB, VGLL4, VPS37A, WHAMM, XIAP, XPR1, XRN1, YES1, YPEL5, YWHAH, ZBED4, ZBTB43, ZBTB5, ZCCHC3, ZCCHC9, ZDHHC20, ZFAND6, ZFYVE9, ZMYND10, ZNF25, ZNF263, ZNF322, ZNF551, ZNF552, ZNF587B, ZNF618, ZNF624, ZNF680, ZNF75D, ZYX
